Source: Rummagene, which extracts columns of genes from supplementary tables. Genes are given as human symbols even where the study used another organism, and not in the table's order.

Genes (747): RND3 EPHB2 NDUFS2 ALDH7A1 GABRA4 HINT1 RAB11A HMGCL SDHA SUCLG1 ARL3 APRT HMOX2 AK1 EGLN3 CBS AMD1 HSP90B1 DTYMK DAPK1 NUDT9 SOAT2 CA4 RPL23A DRD2 PMS2 ADCY5 TNK2 EEF1A1 GRK2 DDX6 DAO PNMT ATP5F1B GAA ADRA1A MTTP CHRNA4 PTGS1 P3H1 COX6B1 PTGR1 ADCY2 DHFR NDUFA12 PTGER1 HIF1AN CALY SORD PRKAA2 TRIM13 FBP1 PAPOLA MTOR SPR LDHAL6A ARF4 HIBCH IDH3B PLOD1 ABL1 RAB7A NME1 ATOX1 NDUFAB1 NDUFV3 ALDH1B1 COX8A CHRNA5 RSL24D1 NDUFB3 QDPR DHCR7 EGLN1 NDUFA3 PRKCA CACNB4 EPHA2 RHOA DRD5 RPL13A AKR1C1 MAOB IDH1 TOP2A CYP1A2 PRKCD CA1 MSMO1 HSPA8 GMDS ATIC PDHA1 PRKAA1 TRDMT1 EHHADH LDHAL6B BLVRA HADH MT-CO3 CDC42 NCF1 AKR1B1 SDHC ME3 RAC2 SLC6A4 CSNK1G2 HTR7 EDNRA BBOX1 POLA1 NOS1 CACNA1G CA9 MAPK10 ALDH6A1 PLA2G2E ENOX2 AMHR2 GLUD1 SNRPA PRKAR1A DRD3 ACSS1 IDH3A PRKAR2B ANXA1 FDXR IGF1R NDUFC1 SRD5A3 ABCG1 MAT1A CDK9 MAT2A NR3C2 GABRA3 GUK1 CHRNE ACVRL1 ACO2 DPP4 NR0B1 GABRB2 NDUFV2 RPL23 PRLR PIM1 TXNRD1 LSS GFER ACADS PDE2A LYZ COXFA4L2 NFKBIA HSD17B3 RHEB TRPM7 DPYD MAPK3 NDUFS5 CACNA1F SAR1B CFTR PYCR2 NDUFS8 AMT PRKAB2 KDM5D DHRS11 AFG3L2 GRIN1 SUCNR1 PDE4C PGK1 HTR1A CYP19A1 CACNA2D1 CTDSP1 RPL11 CACNA1B LDHB CACNA1D ABCC8 NMNAT3 HPRT1 ADSS1 NQO1 NCF4 AKR1D1 BDH1 AASS NR1H4 AADACL2 RDH5 DBH TP53 KIF2C CACNA1C GABRE CHRND NDUFB9 GAMT GSS ARAF CHRM3 CHRNB2 PDE5A SRPK2 GRIN2D NDST1 ACOX1 HTR2A CMAS AKT1 DLD MDH1 IFNB1 RAC1 ADRA2B NAE1 SMARCA5 ARF1 CYB5R1 GRIN2C COXFA4 BACE1 GABRG1 NDUFA10 POLE IKBKB LDHC TYMS MAN2A1 MBL2 CACNB1 ADORA1 HMGCR WARS1 ASNS NDUFA11 PIK3CA ALAD HTR2B AKR1C4 MT-CO2 NDUFA13 AHCY NDUFB2 SULT1A1 PAPSS1 LCTL HSD17B10 NR1I2 VDR SYN1 NQO2 VKORC1 PRKAB1 IL4I1 ESR1 NDUFB7 RPL10L RPL37 COX4I1 SCN5A CHRFAM7A NMNAT1 UGT1A9 CTRB1 ADCY1 NDUFB8 AK2 P3H3 ASPH PCK1 HSD17B7 RAB5A SERPINA1 TREM1 HSD3B2 GNAI1 BCHE P4HA2 AKR1A1 CYB5R3 PTGIS NNT CYP11B2 LGALS2 CACNB3 NDUFA9 BCKDK GLTP B3GAT1 PTGS2 SLC13A2 CPB1 ENPP1 ABCC9 LCK NME2 AMY2A ABO YARS1 ME2 CYBA RORA SDHB CACNA2D3 DLAT CDA ALDH1A3 CDK1 GMPR MIF EIF2S3 G6PD RAB9A PDE7B SDHD TOP2B SOAT1 ABCC2 SHBG NCF2 ACTA1 GABRP GANAB INSR SLC25A4 AKR1C3 SIGLEC1 CA2 ALDH3B2 LSM6 ACVR1B NR1I3 ABL2 CACNA1H ARF6 SQLE COX7B ITGB2 P4HTM PTGIR CA3 SYK KIF1A LDHA CHRNB1 ACHE NT5C2 HIBADH ATP5F1C PPARG ADH1B SLC18A2 PRKAG1 CACNA1A HGS HSD17B4 NDUFC2 GABRA2 GNMT ADORA3 GFUS CHRM2 HNMT NFKB2 HCN2 SLC13A3 HSD17B8 GRIA2 HADHA MAN1B1 FECH C8G HRAS CREB1 ALKBH3 DNMT1 GCDH EEF2 NDUFB6 ADH1A RPL26L1 MTAP ARL5A ACADM PLOD3 HS3ST1 SLC23A1 PPP1CC CA7 CYP17A1 SLC6A2 ITPKA NR3C1 ADH1C ME1 CHRM1 GSK3B HBB PNP BHMT MDH2 ALDH4A1 NCOA1 HSD11B2 MGAM MT-ND6 CDK5 MT-ND2 GSR ALDH2 CHRNA7 GABRA1 HS3ST3A1 OGFOD2 RTCB ALDH1A1 CDK6 SULT1E1 ACAD8 ATP2A1 IL1B HRH1 POMC GLUD2 GPD1 GABRG3 TK2 RALA P2RY12 HSD11B1 AR GABRQ ARL5B FABP6 SULT2A1 COX5A CHRNA3 SUCLG2 GABRD PARP1 HPGD CYP2B6 PYGL GCK SIRT3 HDAC2 NDUFS7 TLR7 BLVRB EPHB4 TUFM SRD5A1 PTPN1 CRYZ NCAN ALKBH2 TOP1 MT-ND5 DRD1 COX7A1 PYGM CPA1 CA12 FHIT AK8 GLRA3 IDH2 ALK DCPS AMY1A RPL3 PDHA2 NDUFB4 ORM2 PHGDH ALDH3A2 OPRL1 CA5B HTR2C STK17B SFTPD HSD17B6 PIK3R1 SUCLA2 ATP1A1 OPRK1 CHRNB4 ACE ADORA2A NDUFB5 SIGMAR1 DPH5 ACSL1 CA6 NDUFS4 GABRB3 OXCT2 POLE4 SETD7 HTR6 DCK ADH4 AIFM1 KRTAP5-3 APCS YWHAE GANC CACNA2D2 TMLHE PIK3CG ALDH3B1 RAN KCNH2 DRD4 PRKAG2 HSD17B1 PLEKHA1 SULT2B1 PRMT3 RRM2 ABCB1 ADK POLB ANG MAPK12 CMPK1 MT-CO1 PCMT1 GBA1 CACNB2 CACNG1 EIF4E PRKAG3 HSD17B2 CACNA1I BST1 OPRM1 NDUFA2 MT-ND1 XDH ALDH1A2 HTR1B OGDH ADRA2A GRK3 HSPA5 MT-ND4 ALDH3A1 CHUK PPARA CDK15 CA14 RPL15 TGM3 NDUFB10 CES1 CANT1 IMPDH1 CA5A GNAT1 ADRB1 CSNK2A1 ABCA1 TGM2 MPO PDHB ADORA2B EPRS1 TNFSF13B PGD POR AKR1C2 POLE2 NDUFV1 CHRNA1 MT-ND4L GNPDA1 RNASE3 PLAT HK1 SLC18A1 GSPT1 KCNJ11 ASS1 DCXR GRIN3B RPS6KA3 IRGC NDUFA7 IMPDH2 GAPDHS HCK ITPA SI CHRNA6 PAM BAG1 COX5B RAP2A MB IDH3G PGR GABRG2 GLT6D1 SMO LCN2 P4HA1 LGALS7 ALDH5A1 RRM1 MAPK1 PDXK ARL1 NSDHL H6PD GAPDH NDUFS6 GET3 CHRNA10 PHYH UCKL1 OXCT1 RAD51 CYP4A11 PLOD2 HBA1 PDE4A CHRM5 PTK2B SIRT5 LCT EGFR CHRNB3 EGLN2 COMT NDUFA5 UGT3A1 NDUFA8 MT-ND3 ORM1 HSD3B1 RFK CS ATP6V1C1 UGCG CDK2 CDK8 SULT1B1 SLC13A1 RAB8B MTHFD2 COX6A2 UGDH HTR1D NDUFS1 CDO1 RNASE1 RRM2B CHRM4 PFKFB4 GABRA6 ADH5 NDUFB1 RARG SLC25A10 OPRD1 PDE4D CCT3 GNAS POLE3 ACSS2 ADA AKR1B10 ABCB11 PYCR1 PRKCB ADRA2C IVD HASPIN CHRNA2 APAF1 CDK4 NDUFA1 GABRA5 GRIN2A AMY2B PGRMC1 PRMT1 ALDH9A1 ERO1B ESRRG COMTD1 CYBB PDE10A PFKFB1 HTR3A KRTAP5-2 GRIN3A ITGAL NOS2 COX6C ADH7 ACVR1 ATP5F1A MTHFD1 RNASE2 PDE4B CDK7 PLK1 PLA2G1B HMOX1 NDUFA6 ALOX5 DECR1 GRIN2B COX7C DLG4 SRC PDE7A RPL8 CHRNG CACNA1S SLC5A2 P3H2 TYR UCK2 SRD5A2 GALK1 NCOA2 NFKB1 ESR2 NDUFS3 OGFOD1 GABRB1 RPL19 MAOA PRKACA VCP CHRNA9
Column: DataSheet2.xlsx-Supplementary_Table_4-Unnamed_6; DataSheet2.xlsx-Supplementary_Table_4-Unnamed_8; DataSheet2.xlsx-Supplementary_Table_6-Supplementary_Table_6_The_commom_targets_of_putative_targets_of_TFDC_and_known_therapeutic_targets_of_gout
Caption: Click here for additional data file

Genes (215): CYP24A1 EIF2AK2 BCHE UGT1A8 ABCB11 ABCC4 CYP11B2 SLC13A5 FLT3 CES1 NUP214 NLRP1 AKR1D1 BCL2 LYL1 CXCR2 CYP17A1 TAL1 CYP1A2 CYP2C9 HADHA TICAM1 SLC25A21 SLC13A3 PSTPIP1 ABCC1 RUNX1 PTGS1 SH3GL1 PRPS1 GATA2 AKR1C4 GNB1 STAT3 RAP1GDS1 MYB PTGES3 BAX CA1 CYP2B6 LMO1 SLC22A11 TTR MYH11 ALDH2 PTPN22 NR1I2 UGT2B7 AMACR UGT1A1 CFTR PLA2G4A CYP2A6 AKR1C1 PTGDR2 ABCC2 NR3C1 NFKBIL1 NPM1 CYP3A5 SLCO1B1 NUMA1 TAS2R16 DNMT3A BCR CYP2C18 ABCC3 SLC25A1 NOS2 SLC22A7 LDHD CYP3A43 ALAD AOX1 LPP UGT1A6 SLC5A4 SLC17A3 SRD5A2 SLC16A7 PAX5 SLC22A2 PNP SLCO1C1 HSD3B2 SERPINA7 AKR1C2 UGT1A7 CREBBP FAAH DBR1 SLC22A10 PTGS2 MLLT10 LMO2 AKR1B10 ZBTB16 CXCR1 RARA ABCB1 SLC22A6 RANBP2 PTGR2 UGT1A10 AKR1C3 AKR1B1 SERPINA6 CIITA PPARD THBD PTGIR SLC22A12 IL10 IL6 SLC16A1 PPARA CYP3A7 NR0B1 SLC22A4 SULT1A1 STAT5B CD244 PLA2G2A GLO1 TAL2 ETV6 CYP2D6 ASIC1 SLC10A1 MEFV LTA ANXA1 ANO1 MC2R ABCG2 CYP1B1 CYP3A4 SCN4A PANX1 TERT ALB ALOX5 CBFB SLCO1A2 IL1B SLCO2B1 SLC22A8 CLCNKA STAR CYP4A11 CYP11B1 KCNQ2 ABCC5 BAALC IRF3 CYP2E1 UGT1A3 CPT2 SCN10A PICALM S100A7 SHBG MIF NAT2 FABP2 MME SLC13A2 HMBS HSD11B2 KMT2A XDH TRPV1 CYP2C19 CYP1A1 SLC2A9 JAK2 NBN LPIN1 SLC22A5 RBM15 FABP1 PML CEBPA LACC1 GSTM1 UNC93B1 SLC22A1 PTGER1 NLRP3 KRAS GSTP1 PLA2G1B MAPK3 CRH UGT2B4 TRAF3 KIT PPARG UGT2B15 IRF1 SULT1A3 ABCC6 CYP27B1 TBK1 HSD11B1 SET GP1BA KCNQ3 ACSL6 CHIC2 ABCC11 DEK UGT1A9 CYP19A1 CYP2C8
Column: DataSheet2.xlsx-Supplementary_Table_5-Supplementary_Table_5_Known_therapeutic_targets_acting_on_gout; DataSheet2.xlsx-Supplementary_Table_5-Unnamed_3; DataSheet2.xlsx-Supplementary_Table_6-Unnamed_1
Caption: Click here for additional data file

Genes (50): NOS2 AKR1C2 CYP2B6 CYP11B2 PTGER1 CA1 PPARG CYP19A1 SRD5A2 SULT1A1 ANXA1 IL1B AKR1C4 CYP4A11 MAPK3 AKR1D1 ABCB1 AKR1B1 ALAD HSD3B2 MIF SLC13A3 CFTR XDH HSD11B1 PTGS1 NR3C1 AKR1C3 ABCB11 PLA2G1B ABCC2 PTGIR AKR1B10 PTGS2 ALDH2 CYP17A1 SLC13A2 BCHE UGT1A9 SHBG NR1I2 CYP1A2 PPARA ALOX5 CES1 NR0B1 HADHA PNP HSD11B2 AKR1C1
Column: DataSheet2.xlsx-Supplementary_Table_6-Unnamed_3; DataSheet2.xlsx-Supplementary_Table_7-Unnamed_2
Caption: Click here for additional data file

Genes (6): AKR1C3 PTGS1 CYP2B6 ALOX5 PLA2G1B PTGS2
Column: DataSheet2.xlsx-Supplementary_Table_8-Unnamed_1
Caption: Click here for additional data file

Paper: PMC8666879
